Paper: PMC6919331
Source: Rummagene, which extracts columns of genes from supplementary tables. Genes are given as human symbols even where the study used another organism, and not in the table's order.

Column: NIHMS1544146-supplement-2.xlsx-i_Tau_Associated_Proteins-i_Tau_associated_proteins_in_AD_brains
Caption: 513 proteins enriched in AD versus control brains (p < 0.05, fold-change > 1.5; **Data S1**)
Genes (994): A2M AARS1 ABCB1 ABCC12 ABCC2 ABHD10 ACCSL ACLY ACOT7 ACTA1 ACTB ACTG1 ACTR1A ACTR2 ACTR3 ADD1 ADD3 AGAP4 AHNAK AHNAK2 AHSA1 AK1 AK2 AK5 AKAP12 AKAP5 AKAP6 AKR1C3 ALB ALDH1A3 ALDOA ALDOC AMPH ANK2 ANKRD29 ANKRD36 ANKZF1 ANO3 ANXA1 ANXA2 AP1B1 AP1M1 AP2A1 AP2A2 AP2B1 AP2M1 AP2S1 AP3B2 AP3D1 AP3M2 AP3S1 APOB APOE APP APPL1 ARAP2 ARC ARF3 ARF4 ARF6 ARG1 ARGLU1 ARHGAP1 ARHGAP11A ARHGAP36 ARHGDIA ARIH1 ARL11 ARL3 ARL6IP4 ARL8B ARMC8 ARPC2 ARRB1 ASS1 ATIC ATL1 ATP1A1 ATP1A2 ATP1A3 ATP2A2 ATP2B1 ATP2B3 ATP5F1A ATP5F1B ATP5F1C ATP5ME ATP5MF ATP5MG ATP5PB ATP5PO ATP6V1A ATP6V1C1 ATP6V1D ATP8A1 ATRIP AZGP1 BCKDHA BIN1 BLMH BLOC1S3 BLVRB BPIFB4 BRCA2 BRD2 BRK1 BTF3 C1QA C4B CACYBP CADPS CALML5 CALR CAMK2A CAMK2B CAMK2D CAMK2G CAMKV CAND1 CANX CAP1 CAP2 CAPN1 CASP14 CAT CBR1 CBR3 CCDC110 CCDC15 CCDC150 CCDC152 CCDC174 CCDC177 CCDC6 CCDC68 CCDC85B CCDC91 CCDC92 CCHCR1 CCL2 CCT2 CCT3 CCT5 CCT6A CCT7 CCT8 CDC37 CDK5 CDKL1 CEP15 CEP350 CEP63 CFAP263 CFAP58 CFL1 CHD4 CHMP1A CHMP1B CHMP3 CHRNA6 CISD1 CIT CKB CLASP2 CLIC4 CLIP2 CLK4 CLTA CLTB CLTC CLU CMPK1 CMTR2 CNDP2 CNP CNRIP1 CNTROB COL1A1 COPB2 COPS2 COPS3 COPS4 COQ9 CORO1A COX5A CPS1 CPSF7 CRIP2 CRISPLD1 CRMP1 CRP CRYAB CRYM CSDE1 CSE1L CSNK1A1 CSNK1E CSNK2B CSRP1 CST6 CSTA CSTB CTNNA1 CTPS1 CWF19L2 CYFIP2 CYRIA DAPK3 DAPP1 DBNL DCAF11 DCD DCLK1 DCTN1 DCTN2 DDI2 DDX18 DDX21 DDX46 DHX9 DIRAS2 DMKN DMTN DNAH10 DNAH2 DNAH3 DNAJA1 DNAJA2 DNAJA3 DNAJB2 DNAJC17 DNAJC6 DNM1 DNM1L DNM2 DNM3 DOCK1 DPY30 DPYSL2 DRC4 DSC1 DSC3 DSG1 DSP DSTN DYNC1H1 DYNC1LI2 DYNLL2 ECM1 ECPAS EDC4 EEF1A2 EEF1B2 EEF1D EEF1G EEF2 EFHD1 EGFL6 EHD3 EIF2B3 EIF2B5 EIF3A EIF3C EIF3D EIF3E EIF3J EIF3M EIF4A1 EIF4A2 EIF4H EIF5 EIF5A EIF6 EMD EMILIN3 EML1 ENO1 ENO2 ENPP6 EPB41L1 EPB41L3 EPN2 EPS15L1 ERC1 ERCC5 ERI2 ESF1 ETFA EVL EXOSC10 EXOSC7 EZH1 EZR FABP5 FAF1 FAM81A FAM86B1 FANCE FARSA FARSB FASN FBXO2 FBXO41 FCGBP FER FGA FGB FGD3 FHL1 FKBP1A FKBP4 FLG FLG2 FLNB FLOT1 FN3K FSCN1 FSD1 FXR1 GAD2 GAPDH GAPVD1 GAS7 GCLC GDAP1 GDI1 GDPD5 GEMIN5 GFAP GGCT GGCX GID4 GID8 GIGYF2 GLDC GLI2 GLUD1 GLUL GNAI2 GNAO1 GNAQ GNAZ GNB1 GNB2 GNB5 GNG12 GOLGA2 GOLGA3 GOLGA4 GOLM1 GPC1 GPI GPS1 GRIPAP1 GSDMA GSK3B GSN GSPT1 GSTM3 H1-0 H1-2 H1-3 H1-4 H2AC20 H2BC13 H3-3B H3C1 H3C15 H4C1 HADH HAX1 HBA2 HBB HCN1 HDGFL2 HDHD5 HERC1 HINT1 HINT2 HK1 HNRNPA1 HNRNPA2B1 HNRNPA3 HNRNPD HNRNPDL HNRNPH1 HNRNPK HNRNPU HOOK3 HP1BP3 HRNR HSP90AA1 HSP90AB1 HSP90B1 HSPA12A HSPA1A HSPA2 HSPA4L HSPA5 HSPA6 HSPA8 HSPA9 HSPB1 HSPD1 HSPH1 HUWE1 IARS1 IDH1 IDH2 IDH3B IDH3G IFIH1 IGLL5 IMMT IMPA2 INA INTS2 IPO5 IPO7 IPO9 IQCN IQGAP1 IRF9 ITPRIP JAG1 JAKMIP1 JCHAIN JUP KAT6A KATNAL2 KBTBD11 KCMF1 KCTD1 KCTD16 KIAA0513 KIAA1210 KIF21A KIF3A KIF5B KIF5C KLK13 KNDC1 KPLCE KPNB1 KPRP KRT1 KRT10 KRT13 KRT14 KRT16 KRT17 KRT18 KRT2 KRT24 KRT3 KRT4 KRT5 KRT6A KRT6B KRT77 KRT78 KRT79 KRT8 KRT80 KRT81 KRT82 KRT9 KTN1 LANCL1 LANCL2 LASP1 LDHA LDHB LGALS1 LGALS7 LILRB1 LIN7C LIPI LMNA LMNB2 LOC102724023 LOXHD1 LRIF1 LRPPRC LRRC10B LRRC47 LUC7L3 LYZ MADD MAEA MAP1A MAP1B MAP2 MAP2K1 MAP4 MAP6 MAP7D1 MAP7D2 MAPK1 MAPK10 MAPK15 MAPK8IP1 MAPK8IP2 MAPK8IP3 MAPRE2 MAPRE3 MAPT MBP MDP1 MED30 MEIOC MGAT2 MGLL MIA2 MIIP MIPOL1 MLF2 MMP3 MMS19 MNMIP1 MSN MT1M MT3 MTCL2 MTCL3 MTHFD1 MTPN MTURN MYH10 MYH3 MYH7B MYH9 MYL6 MYO16 MYO18A MYO5A NAP1L1 NAP1L3 NAP1L5 NAPB NAT10 NAXD NBPF6 NCDN NDUFS1 NEB NECAB1 NECAP1 NEFH NEFL NEFM NGEF NMT1 NOLC1 NOMO2 NONO NOP2 NPLOC4 NPM1 NR1H4 NRDC NRGN NSF NSFL1C NUCLEOLIN OGA OGDH OPALIN OPTN OTUB1 OXR1 P4HB PABPN1 PACS1 PAFAH1B1 PAFAH1B2 PAFAH1B3 PAK3 PALM PCBP1 PCBP2 PCMT1 PDCD6IP PDE1B PDE4DIP PDHA1 PDIA3 PDXK PEA15 PEX5L PFDN1 PFKL PFKM PFKP PFN1 PFN2 PGAM1 PGAM5 PGAP1 PGD PGK1 PGRMC1 PHB1 PHB2 PHGDH PHLPP2 PHPT1 PHYHIP PHYHIPL PIEZO2 PIN1 PIP4K2A PIP4K2B PIP4K2C PIP5K1C PITPNM2 PJA2 PKM PKP1 PLAA PLCB1 PLEC PLIN4 PLP1 PNCK PNMA8B PNN POF1B POLR1C POLRMT POP1 PPIA PPP1CA PPP1R12A PPP2CB PPP2R1A PPP2R2A PPP3CA PRDM1 PRDM8 PRDX1 PRDX2 PRDX5 PREP PRKACB PRKAG1 PRKAR1A PRKAR2B PRKCB PRKCG PRKDC PRL PRPF8 PRPS2 PSD3 PSKH1 PSMA3 PSMA5 PSMA6 PSMB6 PSMC1 PSMC2 PSMC3 PSMC4 PSMC5 PSMC6 PSMD1 PSMD11 PSMD12 PSMD13 PSMD14 PSMD2 PSMD3 PSMD4 PSMD6 PSMD7 PSMD8 PSTPIP2 PTBP1 PTGES3 PTPA PTPN13 PTPN18 PTPN20 PYCR1 PYGB RAB5A RAB6B RAB8B RABEP1 RAC3 RAD23A RAN RANBP1 RANBP9 RANGAP1 RAP1GAP RAP1GDS1 RASGRP4 RBBP7 RBM25 RBM3 RBPJ RCN2 RGPD8 RHEB RICTOR RLF RMND5A RNF126 RNF168 RNF2 RNH1 RNPS1 RPL10 RPL11 RPL13 RPL15 RPL17 RPL18 RPL19 RPL21 RPL22 RPL23 RPL23A RPL24 RPL26 RPL27 RPL27A RPL28 RPL29 RPL3 RPL31 RPL32 RPL35 RPL36AL RPL37A RPL4 RPL6 RPL7 RPL8 RPLP1 RPLP2 RPN2 RPS11 RPS14 RPS16 RPS17 RPS18 RPS19 RPS2 RPS20 RPS23 RPS25 RPS27 RPS28 RPS3 RPS3A RPS4X RPS6 RPS7 RPS8 RPS9 RRBP1 RTCA RTF1 RTN1 RTN4 RUFY3 RWDD2A S100A11 S100A2 S100A6 S100A7 S100A8 S100A9 SACM1L SALL3 SARNP SBF1 SBSN SCAI SCARB2 SCN11A SCRN1 SDC4 SDCBP SDHA SEC22B SEMG1 SEPTIN11 SEPTIN3 SEPTIN5 SEPTIN6 SEPTIN7 SEPTIN8 SEPTIN9 SERBP1 SERPINB12 SERPINB3 SERPINH1 SET SFN SFRP4 SFXN1 SGK1 SH3GL2 SHTN1 SIK3 SLC12A5 SLC16A10 SLC1A2 SLC1A3 SLC25A11 SLC25A12 SLC25A22 SLC25A24 SLC25A3 SLC25A4 SLC25A5 SMARCAD1 SMC4 SMG7 SNAP25 SNAP91 SNRNP200 SNRNP70 SNRPA SNRPD2 SNRPD3 SNRPE SNRPN SNX1 SPATA45 SPATS2 SPATS2L SPECC1 SPEF2 SPEN SPNS1 SPOCK1 SPOCK2 SPOPL SPRR1A SPTAN1 SPTBN1 SPTBN2 SPTBN4 SQSTM1 SRP14 SRP9 SRRM2 STK33 STRAP STRN3 STUB1 STX1A STX1B STXBP1 STXBP2 SUB1 SUGT1 SV2A SYN1 SYN2 SYNCRIP SYNE1 SYNJ1 SYT1 TAOK1 TAS2R40 TASOR TAX1BP1 TBC1D10B TBC1D4 TBCB TBCD TBCE TBK1 TCHH TCP1 TDP2 TECPR1 TENT2 TESC TGM1 TGM3 THAP12 THEM6 THSD7A TIAM2 TKT TLN2 TMEM237 TMEM33 TNIK TNR TNS1 TOLLIP TOM1 TOP2A TOP2B TOR2A TPI1 TPM1 TPM3 TPM4 TPP1 TPPP TRIM2 TRRAP TSNARE1 TSPAN19 TSSK3 TTC12 TTC23L TTLL7 TTN TUBA1A TUBA1B TUBA4A TUBB TUBB2A TUBB2B TUBB3 TUBB4A TUBB4B TUBB8 TXN UBA1 UBB UBE2H UBE2N UBE2O UBQLN1 UBR1 UBR3 UBR4 UBTF UCHL1 UCHL5 UQCRC2 UQCRH USH1G USP14 USP25 USP29 USP5 UTP25 VAMP2 VARS1 VBP1 VCAN VCP VIM VPS18 VPS26B VPS35 VPS4B WAPL WDR1 WDR26 WDR37 WDR62 WDR64 WDR75 WDR82 WDR91 WRN XIRP2 XPO1 XRCC5 XRCC6 YARS1 YPEL3 YPEL5 YWHAB YWHAE YWHAG YWHAH YWHAQ YWHAZ ZACN ZBED8 ZC2HC1A ZFYVE27 ZIM3 ZNF18 ZNF202 ZNF365 ZNF433 ZNF518B ZNF784 ZZEF1

Column: NIHMS1544146-supplement-2.xlsx-ix_AD_Crypsplice-ROSMAP-Unnamed_13
Caption: 513 proteins enriched in AD versus control brains (p < 0.05, fold-change > 1.5; **Data S1**)
Genes (12): CDH13 FSD1 GTF2H2 KLC1 N4BP2L2 NPIPA3 PARP6 POU3F3 PPP1R1A STK39 UBC UQCRQ

Column: NIHMS1544146-supplement-2.xlsx-x_Tangle_Crypsplice-ROSMAP-Unnamed_13
Caption: 513 proteins enriched in AD versus control brains (p < 0.05, fold-change > 1.5; **Data S1**)
Genes (41): ANAPC16 ARHGAP21 ARMCX3 ATP5MC2 BAZ2B C11orf58 CA11 CCNL1 CPNE6 DTX3 EPHB6 FAM162A FAM241B FSD1 HSCB IL3RA ITGB1BP1 LCAT MAP4K4 MTERF4 MYL6 NEDD8-MDP1 NPIPA3 NPIPA7 OGDHL PARP6 PKP4 PNPLA6 POLR2J2 POLR2J3 POU3F3 RAB40B RCE1 RRP1 SEC14L1 SOD1 STK39 TARBP1 TMEM94 TSR2 UBC
